Paper: PMC2360305
Source: Rummagene, which extracts columns of genes from supplementary tables. Genes are given as human symbols even where the study used another organism, and not in the table's order.

Column: 6603850x1.xls-Sheet1-Unnamed_1
Caption: Click here for additional data file
Genes (656): CA9 CYP1B1 CCNT1 FANCG MAX YEATS4 FGFR3 ZNF217 ABCB11 TGFA REL GHRH RAD51D AKT2 FGF1 TCL1A DACH1 FANCE CD40 GLI1 SKP1 ERBB2 BAG1 MUC5B MLF1 ABL2 ARID4A TBR1 RHOB NRG1 ALDH2 CDH23 PTRH2 MCM2 ERCC4 PTPN1 NSD2 DLK1 MYBL2 XRCC4 ABCC5 RAP2B GLI3 VIPR1 CDK18 MCL1 EPO PPP4R2 TFDP2 PTCH1 TOP2A EFNB2 BNIP3 CDK4 MDM2 FOXG1 CYP19A1 TBX4 MYH11 CD9 SDC1 CDK5 MX1 MLLT1 HAPLN2 LAMC2 GNLY FGR JUNB SSPN BCAS1 NRAS IGFBP6 FGFR1 KLK6 CCDC6 VCL TGM4 PRCC PTPRE MMP7 PRKAR1A NUP98 HTR1B FGF7 NTRK3 HPR MET ZNF35 MYC ANKRD11 GABRB3 EMP1 MYCN BAG3 PTK7 PTH RARA HRAS EMILIN2 TRRAP BRAF RHOA ABCC3 GADD45A LGI1 FOXL2 TGFB2 ARHGAP9 NFKB2 IQGAP1 FGF2 MEIS1 CCNG1 TCF3 ZNF287 TRIP11 TFAP2C SERPINB5 INSR ELN PEG10 PMP22 CD63 EGFR TIAM1 FOSL1 EPHA1 KISS1 IL7 TAX1BP1 MSH6 ETV5 FOXO3 CEBPA EGR1 ITGB4 BCL2A1 RDX FOXA1 NKX3-1 TERT PTPN7 EIF2S1 TRAF4 TM4SF1 MKI67 TGIF2 CDH12 MN1 E2F2 TPT1 RAP1GDS1 PRKCZ RASA1 DPYD PSCA AKT3 VAV1 FGFR4 ABCA1 PIBF1 BCAR1 IL12B DIABLO DGKI FLI1 PIK3CA SEMA3F PPM1D TIE1 TNFRSF1A TRIM25 PTK2 BCL2 BCL11B MBIP IGFBP2 FURIN DDX1 EPHA3 ETS1 DHX15 ATF6 RBBP5 KDM4C DNMT3B ABCC4 PCDH15 IL6 MCC CDK11B MNAT1 MAFG EIF4G3 CCN6 DIRAS3 TOP1 GRP BCL9 LPL CENPF TFAP2B NBR1 ARHGEF2 RAF1 PRDM2 CDC25B CDK16 CXCL3 HIPK3 HOXA9 HIBCH FLII FOXO4 ANGPT2 ABCA3 MAPK8 ROS1 CCNA2 MUC1 ANK1 ID2 MTA2 CTAG1B RLF SKI IL2RA ALX3 B2M TLX1 AREG FGF8 AURKA GSDMC ING1 PLAU CYP2A6 HAS2 SLC2A1 TP63 FAS CKS2 MC2R PAX7 E2F6 CCNC CRK LMO2 SKP2 PAX4 ABCD3 MMP2 AXIN2 TGFBR2 SET ABR LASP1 LAMA3 TGFB1 RALB VHL SLC2A3 IGFALS HGF LCP1 THPO ERBB4 EPHB6 CCN2 CTSD FGF9 PKNOX2 VAV2 CALCA MMP1 CHRNB4 ETV4 EXT2 RAD23B TACSTD2 HIC1 RAPGEF2 FOLR1 MAGEA2 RUNX1T1 EPS8 CYP17A1 ELK3 CD79B RREB1 PTEN SRI VIP RCVRN SPI1 SMO PTGS2 DYRK2 DMBT1 BAX CDKN1A RAD51 LYN EIF5A2 JUN PAX2 SRC FGF5 LRP1B TFAP2A PGF KDSR BCL10 BRINP1 NCOR1 FGF13 CD44 USP13 CBL ESR1 AFP PTHLH VIPR2 E2F4 MXI1 PDGFRA NINJ2 NTRK1 CCND1 DCC ETV1 E2F3 AFDN PIM1 RXRB MLLT11 ECT2 MMP14 NPM1 EIF4E CD33 PDAP1 MTAP STK3 GOSR1 CYP3A4 ETV6 DLC1 CCL7 ATM BUB3 PMS1 PYGB MAF CDKN2D EGR2 TIMP3 JAK2 BCL7A GPC6 PAX3 MAP3K4 ABCG2 RBBP6 TAP1 FANCA VEGFA CDH10 PDGFB BRCA2 TPD52L1 RAD54L RALA TNFRSF6B ABLIM1 PRIM1 KLF12 ACP3 MITF APCDD1 BIN1 SUPT5H EEF1E1 ERCC6 PGR CDKN3 KMT2E PAFAH2 RAD52 GATA3 WT1 ELMO2 GML GAS1 TRIM33 ALOX12 MELTF TSC1 RAD51C RXRA TNFRSF11B MLLT3 FHIT RUNX1 NF1 IGF1R LTBP3 CDH13 KDR DAP3 MLH1 CDC27 EMP2 GTF2H1 BCL2L1 BMI1 BARD1 NR2F1 GRB2 AKAP13 APC TPO RAD51B APPBP2 TSG101 LIF SST ITGA4 PTPRG MEN1 FGF3 CTBP2 BCL2L2 TRIM63 PPP1R3A NF2 AKT1 BCL2L11 UBE2E1 PTPRH TAF15 RHOG SEPTIN7 EPS15 AXL CASP8 RAP1A ITGB1 BID NAIP IGF1 CTNNB1 EIF3E GLI4 PCNA MAGI1 ERCC5 INHA PEG3 CHGA ABCE1 PHB1 RBBP8 RET IGF2R DAAM1 MCF2 PTN VMP1 DMTF1 TPR GSN CRIPTO VIM LZTS1 BMP2 ARAF KDM5A POU2AF1 BCL3 EIF3A TUSC3 PTPN13 MME ARHGAP24 COL1A1 PMF1 NOTCH1 BUB1 BLM RHOH PAX1 PEX12 ABCB10 CCN1 INPP1 FOXO1 CD82 TNF ZBTB16 GPC3 EXT1 MDK TGFBR3 SNRPN ZBTB35 ESR2 MGMT PGRMC2 ZMYM2 ALDH1A1 MSH3 THRB CXCL2 FOSL2 CRP VEGFC ABCA7 TRADD CXADR FOXN3 IL2 TPD52 NTRK2 SSTR1 CDC25A FUS RELA WNT1 BCL6 FGF6 CDK6 TNFAIP1 RAP1B NGFR SMAD3 ADGRB1 HOXB13 FOS TP53BP2 SDC3 FLT1 HIF1A SMAD7 TNFRSF1B MSH2 HFE CDH1 BPIFA1 PPP1CA HCK PBX1 ALK TCTA YAP1 GSTP1 FYN ATF3 GLI2 TRIM24 CCND3 MIA MED13 RECQL4 SLC25A15 SOX12 TNFRSF10B MOS TEP1 TGFBR1 IGFBP7 FGF14 PPP2R1B BCR ATF1 GAK TWF1 MSTN SMAD2 AR FLT3 CDC42 AFF1 GRK3 GAS6 DNAJA3 DDX6 MAN1C1 IBSP TP53BP1 CLIP1 DENND2B SLC43A1 RB1 MPL XAF1 IFI27 ABCA6 STIP1 TNFSF10 GPRC5A RHOC ZBTB48 RAP2A TNFRSF21 TGFB3 TEK CCND2 PRKAR2B EIF4G1 NAT2 HMGA2 MYCL IGFBP5 PPP2R5A ETS2 LCK ABCB4 MAS1 BRCA1 CCK MAP3K7 E2F5 SS18 RARB CCNE1 TFF1 IGFBP1 ABCA2 PTPN14 TP53AIP1 MUC4 THRSP PMS2 CCNF ABCA12 GPR68 LMO1 FES KMT2A DNMT3A DDX10 RNF138 GPC5 SYK LTBR MED1 KRAS TPMT MECOM CCL21 NR4A3 CYLD E2F1 RBL1
